Paper: PMC12313928
Gene lists read by software from the paper's tables and supplementary files (Rummagene). Names were converted to human gene symbols, whatever the organism studied; row order is not kept.

Column: 41598_2025_Article_14166.nxml-Table_7-Genes
Genes (10): CD79A, FCRL5, RRM2, NUSAP1, MS4A1, POU2AF1, TOP2A, MKI67, PRC1, CDH1

Column: 41598_2025_14166_MOESM2_ESM.xlsx-Table_S1-gene_name
Genes (1129): RFC4, PDIA3, ZEB2, MATK, ITGB2, CD83, MELK, CDCA7, TAP1, CCR5, WAS, KDM6B, MCM2, ITGA3, LY9, IDO1, MRPL3, RECK, HMMR, CENPI, TUBA1C, CD3E, SH2B3, PATL2, COL4A4, CENPL, PSMD14, LAT, CDKN3, HLA-E, MAL2, FCAR, SMAP2, ARHGEF1, CD247, CTHRC1, TNIP1, CHEK1, LYL1, TNFSF9, PVR, PKMYT1, PAX5, PDSS1, FOSL2, CXCL2, ASPM, RAC2, CD1E, ARHGAP24, CYTH1, MAGEA3, ARG2, RCSD1, LMNB2, GAS7, NOLC1, FANCI, CENPK, HLA-DQB1, DENND3, DPP4, CCL2, MYC, SPI1, ABI3, GRIA1, CXCR4, VRK1, COL3A1, WDR43, CD244, CACNG1, COL10A1, SGO1, KLHL6, SH3PXD2A, SNRPC, TCF7, CLDN4, CDCA5, STC2, BTN3A2, FOXP1, ADAM21, ARHGAP45, PIMREG, LST1, PGAM5, CD1A, CCDC167, TUBA1A, CD200, KIF21B, RAB5IF, EHD1, MMP1, TNFRSF13B, AEBP1, GRM7, PSTPIP1, AGER, ZFP36L2, RFLNB, FCMR, UBE2C, CALR, RPL8, NDC80, IGFBP3, SEH1L, HSPA14, IL15, SLA, HDGF, CSF1R, PPP1R18, PRC1, TNFRSF4, CCNE2, MAGEA2, TOP2A, RAD51AP1, ZBTB32, PLCL2, COL5A3, POC1A, GNAI2, FCER2, PPM1M, RIN3, CCL13, LTA, LAP3, CD19, ACAN, FSTL3, SLA2, CEACAM1, MMP14, CTSV, PIK3IP1, LYN, PLEKHO1, TGFBI, HLA-DMB, PCSK7, MSN, ST8SIA4, TREM2, ICAM2, CSAG1, UQCRB, SERPINH1, BLM, MGAT4A, SLC7A7, CD1B, KLRC1, PLAC8, CCL21, FCRL5, TNFRSF6B, HMCN1, LAG3, ARRDC5, CTSW, PARVG, DONSON, IL32, ERAP2, VSIR, TIMELESS, PSMB5, SH3BP1, NUP205, IKZF4, SASH3, IL10, CSF2RA, NLRP3, NUP155, CHCHD3, SLC16A3, POLR2D, SCGB2A2, PAQR8, CTLA4, TNFRSF14, BCL11B, RIPOR2, CDC20, PDCD5, TNS1, MS4A1, FYN, ZWINT, NUPR1, HLA-G, PRELID3B, CALM2, BTG2, LRRC15, FGL2, SH2D3C, AIM2, P2RY8, IRF8, ATAD2, PTK2B, TSHZ3, C3, CENPO, PLK4, TLL1, SPAG5, UCK2, TMEM171, TNFRSF13C, CBLB, KIF23, CCM2, NFKBID, AXL, OIP5, CCN1, DKC1, NCAPG2, TNFSF13, VCAN, LIME1, TRAF3IP2, DSCC1, DNASE1L3, FAP, NT5E, CD27, FCN1, HAVCR2, AUNIP, SNRPF, NACA2, MICA, FOLR2, CD40LG, KIRREL2, PCLAF, AREG, CEACAM6, TRIM38, MXRA8, GIMAP4, CD74, ARSF, UBQLN1, NFS1, DNAJB14, SPIB, TOMM5, ECM2, MRPL13, KNSTRN, NRROS, IFRD1, NCKAP1L, GTPBP4, TGFB2, TWIST2, TIGIT, APOL6, KIR2DL2, TNFRSF17, KIR2DL4, ECT2, SLC15A3, CDC25A, CDK2, KIF2C, LCK, KLHDC8B, COL1A1, TNFAIP3, LSP1, IQCN, LOXL2, MAD2L1, FAM13C, CD70, HVCN1, RPS21, WIPF1, KIF15, NAGK, JAML, LGALS9, ST3GAL5, CCL7, COL4A3, MFAP4, CD5, SLC9A9, ARHGAP9, GMFG, TACC3, TYMS, GZMK, GZMH, PTGER4, CD52, LAMA2, LILRB4, CETP, FBLN2, TRPV2, NCAPG, LPXN, CENPE, CLEC10A, PPAT, PARP15, IL12A, ZAP70, EML3, C1QA, CD200R1, PTPRCAP, MCM6, ZNF610, PSMB6, TNFSF10, ASAH2, LAT2, FAM78A, COL4A6, MCM10, C2, PSMB7, PAPLN, COL5A1, DLK1, SRPK1, BTN3A3, RASAL3, ZNF462, CMSS1, MS4A4A, HLA-DQA2, ACTL6A, VIM, HSP90AB1, TBXAS1, YPEL5, SIGLEC14, RFC2, EMP3, RASGRP2, XPOT, CCNB1, VAMP5, TAGLN, NEK2, POLQ, FOXO1, UNG, ITGAL, DPT, PARPBP, APOBEC3A, MAN2B1, CD4, TNFRSF12A, SH3TC1, B2M, VEGFC, UBE2V2, CKS2, TNFRSF9, TXN, GBP5, CENPN, RUMY4, TMPO, GPSM2, ARMH1, APOBEC3H, TTK, KIF14, ANLN, PSME1, CDH1, CCN2, ZBED2, FNBP1, PSMB10, RACGAP1, IL16, GPR31, DCN, FN1, TLR10, SNAI2, CDCA3, SH2D2A, IL10RB, GGH, SYT6, IFIT3, KIF4A, RAB37, MRPL42, APOBEC3G, SAP25, E2F2, POU2AF1, FGF2, SGO2, CR2, MCM4, CTPS1, SNRPG, LMNA, CASP1, BCL11A, JPT1, ESPL1, IFNG, ERCC6L, GIMAP6, FBXO5, HHLA2, FLT1, WDR74, RIPK2, SMC2, IKZF3, ZNF331, RNASEH2A, BACH2, RENBP, TDRD15, FANCD2, RASL12, INPP5D, ALOX5, CCDC138, HLA-F, TIMP1, RNF166, FOXI1, JUND, DDIAS, DCANP1, NME1, RASSF2, TLN1, MYADM, CD53, PRMT9, H2AZ1, CLIC2, PLEKHA2, SOCS1, NR1H3, MTFR1, CEMIP2, UBE2T, ACTG2, CCL4, DOK3, MAP4K1, RUBCNL, PDGFRA, CD80, RAD54L, ZNF831, NUDT5, PSMG1, PRKCB, ORC1, CORO7, CSE1L, TM4SF19, FOXP3, TAGAP, RFX5, ARRDC2, VPS37B, DOCK10, TESPA1, TPM1, MSC, GPSM3, MYCBP2, TUBA8, MMP12, ENG, AURKB, MRC1, TNFRSF8, CD37, ERAP1, CD274, IL12B, PRUNE2, APOC2, HSPB1, TRAF3IP3, ALG13, GNLY, GIMAP7, DTL, CCNA2, MAPK3, CD22, CXCL1, ITGAX, NAB2, LY86, BATF3, KIF11, ARHGEF18, STC1, RAB8B, HLA-C, BOP1, COL5A2, CXorf65, SEMA4D, GMPS, TNFSF14, SHC3, IPCEF1, DDX3Y, TAP2, RAD51, PTGS2, CD8B, FCRL2, MAP2K5, ILF2, MTERF3, SCIMP, FGD2, VPREB3, IL12RB1, APOL3, CCL22, NOP58, POLE2, ANO3, PSMB9, MCM3, MICB, AURKA, PRDX4, SPOCK2, MAPK1, HSPD1, CDKN2A, CSRNP1, PBX4, RPL34, SYT11, DEPDC1B, MYO1F, CD8A, CSK, PFKFB3, CD276, MAEL, NRAS, STK4, ALDH1L2, HAVCR1, PIP4K2A, TUBA1B, CYBB, CD79B, PPA2, PPP1R16B, IGFLR1, SNRPA1, CENPM, HLA-DQA1, APP, CILP2, UNC80, IL2RB, HLX, PLEK, MAGEA2B, CD69, DNAH1, HCST, COL1A2, CD81, CD160, TLR9, TNFSF4, IL6R, KLRB1, ZNF219, SYNE3, STOML3, LBH, SPATA13, WDR45B, LYVE1, POU2F2, ZNF165, ST14, IL18BP, GPR183, DHRS9, SEMA7A, CYTIP, GBP4, CSAG3, ENY2, BCL6, IL1B, PNOC, STK10, CDC45, IFNAR2, HPRT1, ACVRL1, ECE2, KIFC1, SLC1A3, CYTL1, CNN1, NUF2, LAMC3, GNGT2, CCND2, IL18R1, XAF1, EZR, FANCB, RGS19, FOS, TNFRSF25, ITGA4, CHEK2, CCL19, TIPIN, PSMB8, RUNX3, FCRL3, IL7R, SYK, AKNA, CXCL12, PXDC1, BYSL, CD1C, ACSL5, BTN3A1, TRIP13, ETS1, ANXA2R, MVB12B, SPP1, MMP2, LARGE1, CD3G, GPR132, BUB1, ANGPT2, TSPYL2, APOBEC3C, WDR12, NFKBIA, CXCL10, RAB33A, ACTA2, SPC25, MAGEA12, ROR1, PKDCC, C1orf162, STAT2, CARD11, FGR, KLRK1, ADAM7, PTTG1, HCLS1, MFAP5, KDR, MYO1G, CDC7, UQCRH, FAM91A1, CLNK, MOB3A, SEL1L3, COL7A1, SH3BGRL3, CENPA, SERPINA1, PIK3CD, CD48, MMP11, IGSF6, CMC2, MGAT1, RIMS2, TCL1A, MATN3, PLK1, KLRD1, DDR2, TIMD4, FOXM1, ZNF880, NAPSA, NCF4, IFFO1, CD84, KIR2DL3, SHISAL2A, TBX21, DOCK11, ENTHD1, DOK2, BIN1, RUMY1, RFC3, LAIR1, DPEP2, RASSF4, ITK, RRM2, CDH3, NR4A1, RGPD5, RAET1E, CMKLR1, IL4R, LCP1, SH2D1A, CCR7, BTNL2, CIITA, WNT5A, IRAG2, PLCG2, SH3KBP1, RILPL2, NR4A2, PRAM1, CELF2, KDM5A, UBASH3A, TBC1D10C, LIN9, NR4A3, MCOLN2, CXCR3, FMOD, NOP16, MYO9B, HSPH1, ORC6, NLRC5, HLA-DRB1, NEU1, LILRB3, SACK1D, CCT3, GZMA, EXO1, MEI1, JAM2, MRPS17, TNFSF15, ITGA9, ZNF670, PSMD12, TNFSF18, ELOC, CD6, UBE2S, CDK4, SELENOP, LGALS2, SMCHD1, ICOS, SIRPA, MMP9, PSME3, EOMES, TROAP, TAPBP, CD7, RAPGEF1, RIOK1, HLA-A, BORA, ICOSLG, GPM6B, PLA2G2D, IL10RA, TBC1D2B, GAB3, IL21R, ADAP2, C1QC, SDCBP, HLA-B, TICRR, TRPC4, ELMO1, DHFR, DNAJB1, ICAM3, RASSF5, POP1, RNASE1, USP36, CXCL11, DIAPH3, STIL, KRT4, CSF3, KIF20A, HLA-DRA, CCR2, BORCS5, CD28, CD96, SKIL, IL18RAP, CDC123, SNRPD1, TOX2, ADAM8, SELPLG, LRCH4, BIRC5, PPARG, STING1, PITPNM2, MAL, BTLA, KLRG1, LALBA, ARHGAP25, VTCN1, CREB1, TGIF1, MUSK, CD40, TNFRSF18, CKS1B, CCNE1, MYH11, CHD1, LAMP3, GBP1, PVRIG, HELLS, VCAM1, ADORA2A, ADAMTS14, EVI2B, DGKA, SLC31A2, ERBB2, CENPF, HLA-DMA, TEAD2, VAV1, CD177, BANK1, LRP8, CD55, NECTIN2, TSC22D2, CBX2, DOCK2, CANX, SERPING1, MRPL15, C1QTNF3, NUSAP1, EGR1, DDX27, APBB2, LTB, LYAR, ARHGAP4, IFIH1, MFAP2, WARS1, DENND1C, OTOF, PPP4R3C, COL14A1, STAT4, BLK, TNXB, TMEM119, NME1-NME2, TCF4, DLGAP5, SLAMF7, IL6, KPNA2, CD163, LRR1, RAD54B, CYBC1, CXCR5, PCNA, TRA2A, BRIX1, CDC25C, DNAJA1, C9orf72, PTPN7, NCBP2, GBP2, LGALS3, PTPN6, MYL1, CORO1A, PRPH, JMJD7, PDCD1LG2, MEF2C, APBB1IP, STMN1, TRANK1, BTK, KIR3DL1, CCNB2, NPSR1, MICAL1, NCR3, TGFBR1, FYB1, SLCO2B1, HLA-DPA1, RHOF, GABPB1, SPNS3, ARHGAP15, PDE4B, MTHFD2, CD3D, REL, PRDM8, THBS2, THEMIS, CST7, VEGFA, FCER1G, ARHGAP30, MND1, FERMT3, TMEM140, BTG1, LEF1, DEF6, ITGB7, PTGDS, TGFB1, TNFSF13B, PYHIN1, SELL, GINS3, KBTBD8, ZNF683, FBLN5, GZMB, GMIP, PER1, COL12A1, SIPA1, PIK3R1, CD79A, HLA-DOA, KIR2DL1, A2M, EPCAM, RHOC, CDCA2, MAGEA6, PTPRC, COMP, TIMM8A, MKI67, NDC1, CLDN7, CXCL13, P2RY10, NCF1, ANKRD22, SPDL1, NIBAN3, EFHD2, GDF1, IRF1, FCHSD2, FBLN1, C1QB, LYSMD2, MCM7, CAPN3, RPL6, PBK, SPC24, ENTPD1, GPR18, PRKCH, RASGEF1B, IL2RG, ZNF141, FEN1, PRR11, MASTL, SLC7A6, TRAT1, PLEKHO2, POSTN, MX2, PRF1, RANBP1, RASGRP3, CENPW, STAT1, COL11A1, TXK, SLC2A3, HLA-DOB, TRA, SP140, VASH1, RHOG, EIF4A2, GIMAP5, PLAAT4, SAMHD1, NLRP1, NEIL3, PLCB2, CD72, SAMD3, SULF1, ULBP1, CIP2A, IL1A, EZH2, ADAM12, PAG1, UCHL5, ADCY7, CXCR6, TMIGD2, RGCC, DNAJC9, FAM177A1, RPS24, COL4A1, RFTN1, STAB1, FLRT2, GRAP, ALYREF, CHKB, ADA, DAB2, PHF19, SLAMF1, CCL5, CKAP2L, LMNB1, GPI, ITGA11, PDE4DIP, CXCL9, TCIRG1, TPX2, ACAP1, TC2N, RANBP2, PNP, HJURP, APOE, CSAG2, HERPUD1, LAPTM5, RPL29, CDCA8, ABI3BP, CCL18, CEP55, DOCK8, LCP2, ADAM19, CLECL1, CRTAM, TK1, TNFRSF1B, S1PR4, NKG7, TIFAB, CD2, IL2RA, PDCD1, TRAF1, BIRC3, CXCL8, KIF18A, TENT5C, CREM, PRDM2, MT1G, MSH6, HLA-DPB1, CDK1, CD86, ADAM17, NUDT10, RGL4, PDE1A

Column: 41598_2025_14166_MOESM2_ESM.xlsx-Table_S2-gene
Genes (47): CXCL11, COL10A1, CD19, CXCL9, CXCR3, PCLAF, GBP1, CD3D, CD3G, TRPC4, RRM2, GZMK, CD6, CENPF, ZNF831, C1QB, FBLN5, MFAP4, C1QA, CD8B, PRC1, LAG3, KIF4A, GZMH, CARD11, CNN1, DLGAP5, NUSAP1, NIBAN3, C1QC, CD79A, UBASH3A, MKI67, POU2AF1, TOP2A, CRTAM, UBE2V2, LRRC15, EOMES, CD2, MS4A1, FCRL5, DPT, LOXL2, CD27, NKG7, CDH1
